Source: Rummagene, which extracts columns of genes from supplementary tables. Genes are given as human symbols even where the study used another organism, and not in the table's order.

Genes (44): ERBB2 AGT POSTN MMP10 BIRC5 MMP12 SERPINE1 TMEM45A CCNE2 HOXA13 PRAME SLC1A6 AHNAK2 MMP1 IGF2 PLAU ANXA10 CCL18 CRH MXRA8 IGFBP5 RAB1A KRT20 PPP1R14D CTSE ANG DSC2 DMBT1 CDK1 CTAG2 MAGEA3 VEGFA CXCL8 SNAI2 SYNGR1 CA9 CXCL1 KLF9 TERT APOE SEMA3D MDK MMP9 CXCR2
Column: oncotarget-07-38731-s002.docx-0-Gene
Caption: target amplification were obtained from published articles and selected from Applied Biosystems inventory. See **Supplementary Table S1**

Genes (28): DSC2 IGF2 DMBT1 ERBB2 MDK HOXA13 BIRC5 MMP1 MMP12 KRT20 CTSE SERPINE1 MMP9 VEGFA IGFBP5 CDK1 CRH SEMA3D RAB1A MMP10 KLF9 CCL18 CXCR2 CA9 ANXA10 SNAI2 TMEM45A PPP1R14D
Column: oncotarget-07-38731.nxml--Gene
Caption: [18]. Corresponding odds ratios for the multivariate logistic regression models are shown in Table **3**  Multivariate logistic models using genes from 4 different panelsAustralasiaSNAI2IGF2CA9MDKMMP12CRHKRT20PPP1R14DRAB1ATMEM45AMMP1SERPINE1BIRC5MMP9DMBT1DSC2ERBB2ANXA10CCL18CDK1HOXA13CXCR2CTSESEMA3DKLF9VEGFAMMP10IGFBP5

Genes (43): MAGEA3 CA9 KLF9 ANG DMBT1 PPP1R14D CCL18 CTSE PLAU VEGFA CXCL8 ANXA10 MMP1 CTAG2 SEMA3D IGF2 POSTN MXRA8 AHNAK2 SLC1A6 TMEM45A SYNGR1 SNAI2 CCNE2 DSC2 PRAME MDK HOXA13 CXCL1 MMP10 TERT RAB1A CXCR2 BIRC5 SERPINE1 ERBB2 CDK1 CRH KRT20 MMP12 APOE IGFBP5 MMP9
Column: oncotarget-07-38731-s003.docx-0-
Caption: model P <0.05 were significantly associated with the presence of gross hematuria, or gender (**Supplementary Table S2**)

Paper: PMC5122424
